Paper: PMC7099561
Gene lists read by software from the paper's tables and supplementary files (Rummagene). Names were converted to human gene symbols, whatever the organism studied; row order is not kept.

Column: 42492_2019_Article_31.nxml--Parameter_group
Caption: image into nine different B/C variation parameter groups according to the description in Section **2**  Segmentation performance of the proposed method in each parameter groupG1G2G3G4G5G6G7G8G9
Genes (6): BAG6, C6orf47, CLIC1, GPANK1, MSH5, PRB3
